Gene lists read by software from the paper's tables and supplementary files (Rummagene). Names were converted to human gene symbols, whatever the organism studied; row order is not kept.

Genes (38): AIF1, APOE, BLK, C1QC, CALD1, CD19, CD3E, CD4, CD68, CD79A, CD79B, CD8A, CD8B, CSF2, CSF2RB, EOMES, EPCAM, FCER1A, GNLY, IL7R, ITGB1, ITGB7, JCHAIN, KIT, KLRB1, KRT8, MEF2C, MZB1, NKG7, PAX5, POU2AF1, PRF1, SELL, SMC6, TYROBP, VIM, ZAP70, ZEB2
Column: Table1.xlsx-Table_1-Unnamed_1

Genes (718): A4GALT, ABHD15, ABTB3, ACAP1, ACKR3, ACOXL, ACP5, ADAM19, ADAMTS10, ADAMTS9, ADGRG5, ADORA2B, AFF2, AGAP2, AGFG2, AGK, AHI1, AHRR, AICDA, AKAP5, AKNA, AKT3, ALDH4A1, AMPH, ANGPT2, ANKRD33B, ANKRD44, ANXA6, APBB1, APBB1IP, APOBEC3B, AQP3, ARAP3, ARHGAP15, ARHGAP25, ARHGAP30, ARHGAP31, ARHGAP4, ARHGAP45, ARHGAP6, ARHGAP9, ARHGDIB, ARHGEF3, ARHGEF6, ARID5A, ARID5B, ARL4C, ARL6IP5, ARPC1B, ARRB2, ARSB, ASB2, ASB9, ATP1B2, ATP2B4, ATP6V1E2, ATP8B2, ATP8B4, AUNIP, B3GALNT1, B3GNT3, B4GALT4, BACH2, BANK1, BATF3, BCAS4, BCAT1, BCL11B, BCL2A1, BCL6, BICC1, BICDL1, BIN1, BIN2, BLK, BMAL2, BMERB1, BMF, BST2, BTK, BTN2A2, C21orf91, C8orf34, CA2, CACNA1D, CACNB4, CALHM2, CALHM6, CAMK1D, CAMK4, CAMKK2, CAPG, CARD11, CASS4, CBX6, CCDC102A, CCDC136, CCDC28B, CCDC66, CCDC69, CCDC85B, CCL3L1, CCL4, CCND3, CCR10, CCR4, CCR5, CCR9, CCRL2, CD101, CD2, CD200R1, CD226, CD244, CD247, CD28, CD300C, CD37, CD38, CD3D, CD3E, CD4, CD40LG, CD48, CD5, CD53, CD6, CD69, CD80, CD81, CD84, CD86, CD8A, CD8B, CD96, CDC20B, CDC42EP3, CDC42SE1, CDH24, CDK17, CDKN2A, CEND1, CEP152, CEP170, CEP85L, CHODL, CHST11, CHST12, CHSY1, CIITA, CLEC2B, CLIC4, CLIP4, CLNK, CMTM7, CMTM8, CNIH3, CNN2, CNP, COPS8, CORO1A, COXFA4L2, CREM, CRHBP, CRLF3, CRTAM, CSF2RB, CSK, CSRP1, CST7, CTLA4, CTSA, CTSC, CTSW, CXCR3, CXCR4, CXCR6, CYBB, CYFIP2, CYSLTR2, CYTH3, CYTH4, CYTIP, DAPK2, DEF6, DENND1C, DIPK1B, DNAAF9, DNAH6, DNASE2, DOCK10, DOCK11, DOCK2, DOCK3, DOK2, DRC2, DTHD1, DTNA, DTX1, DUSP2, DUSP22, DUSP4, DYNLT3, EGLN3, ELK3, ELOVL4, ELOVL5, EMB, EMP3, ENG, ENTPD1, EOGT, EPAS1, EPHB6, ERBB4, ERP27, ETS1, EVA1B, EVI2B, EVL, F2R, F8, FADS1, FADS2, FAM185A, FAM216A, FAM78A, FAM89B, FANCD2, FANCM, FASLG, FCER1G, FCHO1, FCMR, FCRL6, FGR, FHOD3, FKBP1B, FLI1, FLNA, FLYWCH1, FMNL1, FMNL3, FNBP1, FOLR1, FOXO1, FOXP3, FSCN1, FSD1, FUNDC1, FYB1, FYN, GAB3, GABARAPL1, GATA3, GCNT1, GCSAM, GEM, GFOD1, GIMAP2, GIMAP4, GIMAP8, GLIPR1, GMFG, GNA15, GNAI2, GPN3, GPR15, GPR171, GPR174, GPR18, GPR183, GPR34, GPR55, GPR68, GPR82, GPSM3, GRAMD1A, GREB1L, GRHL1, GSAP, GSPT2, GSTA4, GZMA, GZMH, GZMK, HAVCR2, HCLS1, HDAC9, HDGFL3, HEATR9, HERPUD2, HHEX, HLA-DOB, HLA-DRA, HPSE, HS3ST3B1, HVCN1, ICAM1, ICOS, IFFO1, IFFO2, IFIT1, IFNG, IKZF1, IKZF2, IKZF3, IL10, IL10RA, IL12RB1, IL12RB2, IL16, IL17RA, IL18RAP, IL21R, IL23R, IL26, IL27RA, IL2RA, IL33R, IL6R, IL7R, INPP4B, INPP5D, INSYN2B, IRAK2, IRF4, ITGA1, ITGA4, ITGAE, ITGAL, ITGB2, ITGB3, ITGB7, ITK, ITPRIP, JAK3, JAKMIP1, JAML, JAZF1, KCNA3, KCNAB2, KCNQ5, KIAA0040, KIF21B, KLF12, KLF2, KLF8, KLHL4, KLHL5, KLK7, KLRD1, KLRK1, LAG3, LAPTM5, LAX1, LCK, LCP1, LCP2, LEF1, LGALS1, LIMD2, LIX1L, LNPEP, LONRF2, LPXN, LRCH4, LRMDA, LRP8, LRRC8C, LSP1, LY9, LY96, MAN1C1, MAP3K8, MAP4K1, MAP4K2, MAPRE2, MAPRE3, MCAM, MCTP1, MDFIC, MED12L, MED7, MEF2C, MFNG, MMD, MMP25, MNDA, MOB3A, MSC, MSN, MTR, MYADM, MYEF2, MYO1F, MYO1G, MYO5A, MZB1, NAB2, NAF1, NAP1L1, NAPSA, NAV3, NCF2, NFATC1, NFATC2, NIBAN1, NIN, NKD1, NKG7, NLRC3, NLRP3, NME8, NMUR1, NOL11, NOTCH1, NR3C1, NR4A2, NR4A3, NRROS, NUP210, NXPE3, OCIAD2, OGN, OGT, OPRM1, P2RY10, P2RY8, PACS1, PAG1, PAPPA, PAPPA2, PARD6G, PARP8, PARVB, PCDH7, PCED1B, PCMTD2, PDCD1, PDCD1LG2, PDE3B, PDE4A, PDE4B, PDE7B, PHACTR2, PHF1, PHTF1, PHTF2, PIERCE2, PIK3CD, PIK3IP1, PIM2, PIP4K2A, PLAGL1, PLCB2, PLCL1, PLEKHO1, PLPP7, PLSCR3, PLVAP, PLXNC1, POC1A, POU2AF1, POU6F1, PPM1M, PPP1R16B, PPP1R18, PPP2R2B, PRDM1, PREX1, PRF1, PRKAR2B, PRKCB, PRKCQ, PRKD3, PRR29, PSAT1, PSIP1, PSTPIP1, PTCH2, PTGS2, PTK2B, PTP4A3, PTPN22, PTPN7, PTPRC, PTPRCAP, PTPRE, PVRIG, QKI, QPCT, RAB29, RANBP3L, RASA3, RASAL1, RASAL3, RASGEF1A, RASGRP1, RASGRP2, RASGRP3, RASSF2, RASSF5, RBM3, RBMS1, RCSD1, RDX, REL, RESF1, REV1, RFTN1, RGCC, RGS1, RGS10, RGS14, RGS18, RGS19, RHOH, RHOQ, RILPL2, RIN3, RNF122, RNF125, RNF166, RORA, RRP1B, RUBCNL, RUNX2, RUNX3, RUSC2, S100A11, S1PR2, S1PR4, SAMD3, SAMHD1, SARM1, SASH3, SCG5, SCML4, SCN8A, SCPEP1, SELL, SEMA4A, SEMA4D, SEMA4F, SEMA7A, SEPTIN1, SEPTIN3, SEPTIN6, SERPINB9, SERPINE2, SERPINF1, SERPINI1, SFMBT2, SH2D1A, SH2D2A, SH2D3C, SH3BGRL3, SH3BP2, SH3KBP1, SHCBP1, SHCBP1L, SIPA1, SIT1, SKAP1, SLAIN1, SLAMF1, SLAMF6, SLAMF7, SLC11A2, SLC12A4, SLC16A6, SLC17A7, SLC22A17, SLC25A53, SLC39A10, SLC44A2, SLC4A11, SLC4A8, SLC66A3, SLC9A5, SLC9A7, SLC9A9, SLC9B2, SLCO3A1, SMIM29, SMIM35, SMPD1, SNRPN, SNTB1, SP4, SPAG16, SPI1, SPINDOC, SPNS1, SPNS3, SPOCK2, SPSB1, SRGN, SSBP4, SSC4D, ST3GAL2, ST3GAL4, ST3GAL5, ST6GAL1, ST6GALNAC4, ST8SIA1, ST8SIA4, STAMBPL1, STAP1, STAT4, STAT5A, STING1, STK17A, STK17B, STK26, STK4, STMND1, STN1, STRIP2, STX11, SUSD1, SUSD3, SYN1, SYNGAP1, SYTL1, SYTL3, TAGAP, TASL, TBC1D10C, TBX21, TBXA2R, TCP11L2, TCTN3, TDRP, TESC, TET1, TG, TGFB1, TGFBR2, THEMIS, THEMIS2, THSD7B, TICRR, TIGIT, TIMP1, TIPE2, TMC8, TMEM123, TMEM154, TMEM156, TMEM204, TMEM71, TMEM74, TMEM9, TMPRSS13, TNF, TNFAIP3, TNFAIP8, TNFRSF17, TNFRSF1B, TNFRSF4, TNFSF12, TNFSF14, TNFSF8, TNFSF9, TNIP3, TNNI2, TOMM34, TOX2, TP53I11, TRAF1, TRAF3IP3, TRAT1, TRERF1, TRIB2, TRPC3, TRPS1, TRPV2, TSC22D3, TSPAN10, TSPAN5, TXK, TXLNB, TYROBP, U2AF1L4, UBASH3A, UBE4A, UBXN11, UCHL1, UCP2, UNC119, USP20, USP44, VAV1, VAV3, VIM, VOPP1, VRK1, WAS, WHRN, XCL1, XYLT1, ZAP70, ZBTB10, ZBTB25, ZBTB32, ZDHHC14, ZDHHC15, ZDHHC8, ZEB1, ZEB2, ZNF205, ZNF792, ZNF831, ZPBP, ZPBP2, ZWINT
Column: Table1.xlsx-Table_4-Table_4_Differential_Expression_of_Immune-Related_Genes_in_Three_Pig_Breeds

Genes (1468): ABCA3, ABI1, ABTB3, ACAP1, ACKR3, ACOXL, ACP5, ACTG2, ACTN1, ADA2, ADAM12, ADAM17, ADAM19, ADAM28, ADAM8, ADAM9, ADAMTS10, ADAMTS9, ADAP2, ADGRE3, ADGRE5, ADGRG1, ADORA2B, ADORA3, AFF2, AFMID, AGAP2, AHCYL2, AHR, AHRR, AICDA, AIF1, AK1, AKAP5, AKNA, AKT3, ALDH1L2, ALDH2, ALDH4A1, ALOX5, ALOX5AP, ALS2, AMBN, AMPD3, ANGPT2, ANGPTL1, ANGPTL4, ANK1, ANKRD33B, ANLN, ANTXR2, ANXA1, ANXA5, ANXA6, AOAH, AP1S2, AP1S3, APBA1, APBB1, APBB1IP, APIP, APLF, APMAP, APOBEC3B, AQP3, ARAP3, ARHGAP15, ARHGAP22, ARHGAP24, ARHGAP25, ARHGAP4, ARHGAP45, ARHGAP6, ARHGAP9, ARHGDIB, ARHGEF3, ARHGEF6, ARL11, ARL4C, ARL5A, ARL6IP5, ARMC2, ARMC6, ARPC5L, ARRB2, ARRDC2, ARRDC4, ASB2, ASB9, ASF1A, ASF1B, ASPM, ATAD5, ATF5, ATG16L2, ATP10D, ATP1B2, ATP2B4, ATP6V0A1, ATP6V1C2, ATP6V1E2, ATP8B4, ATRNL1, AUNIP, AURKB, AVEN, B3GLCT, B3GNT3, B4GALNT1, B4GALT4, BACH2, BAD, BAG2, BANK1, BATF3, BBOX1, BCAR3, BCAS4, BCAT1, BCL11A, BCL2A1, BCL6, BCL7A, BHLHA15, BHLHE40, BHLHE41, BICC1, BICD1, BIN1, BIN2, BIRC5, BLK, BLNK, BLOC1S5, BLZF1, BMP4, BMP6, BORA, BPGM, BST1, BST2, BTK, BTN2A2, BUB1, BUB1B, BYSL, C19orf38, C1QA, C1QB, C1orf174, C1orf54, C4BPA, C5AR1, C8orf34, C8orf82, CA2, CACNA1D, CACNB4, CADM1, CALD1, CALHM2, CAMK1D, CAMK4, CAMKK2, CAPG, CARD9, CARNMT1, CASS4, CBFA2T3, CBX6, CCDC102A, CCDC122, CCDC136, CCDC181, CCDC28B, CCDC62, CCDC69, CCDC80, CCDC85B, CCDC88A, CCL3L1, CCL4, CCN3, CCNB1, CCNB2, CCNB3, CCNF, CCR10, CCR2, CCR4, CCR5, CCR7, CCR9, CCRL2, CD101, CD109, CD180, CD19, CD2, CD200R1, CD22, CD226, CD244, CD247, CD28, CD2AP, CD300C, CD302, CD36, CD37, CD38, CD3D, CD3E, CD4, CD40, CD40LG, CD5, CD53, CD6, CD69, CD79A, CD79B, CD81, CD84, CD86, CD8A, CD8B, CD96, CDC20, CDC20B, CDC45, CDCA2, CDCA3, CDCA4, CDCA7, CDCA8, CDH23, CDH24, CDH4, CDHR3, CDK1, CDK14, CDKN1A, CDKN3, CEBPE, CECR2, CEND1, CENPA, CENPE, CENPF, CENPH, CENPL, CENPM, CENPN, CENPW, CEP164, CEP55, CEP85L, CERCAM, CFL2, CHAF1A, CHEK2, CHODL, CHST10, CHST11, CHST12, CHST15, CHST7, CHSY1, CIART, CIITA, CIP2A, CIT, CKAP2, CKAP2L, CLASRP, CLEC17A, CLEC2B, CLGN, CLIC2, CLIC4, CLINT1, CLIP4, CLNK, CMC1, CMTM3, CMTM7, CMTM8, CNIH3, CNN2, CNPY3, CNR2, CNTN3, CNTNAP1, COL19A1, COL21A1, COL4A2, COMMD3, COMMD8, COPZ2, CORO1A, CORO1C, COXFA4L2, CPB2, CPE, CPLANE1, CPLX4, CPNE2, CPPED1, CREM, CRLF3, CRTAM, CRYGS, CSE1L, CSF1, CSF2, CSF2RB, CST3, CST7, CSTA, CTIF, CTLA4, CTRC, CTSC, CTSD, CTSH, CTSO, CTSS, CTSW, CTSZ, CUX1, CUX2, CXCL8, CXCR3, CXCR4, CXCR5, CXCR6, CYB561A3, CYBB, CYBRD1, CYFIP2, CYP2S1, CYRIA, CYSLTR1, CYTH1, CYTH3, CYTH4, CYTIP, DAPK1, DAPK2, DAPL1, DAPP1, DBF4B, DBNL, DDX39A, DDX41, DENND1C, DENND4A, DENND5A, DENND5B, DEPDC1, DERL3, DFFB, DHRS3, DHRS7, DHRS9, DIAPH3, DIPK1A, DIPK1B, DISC1, DLG5, DLGAP5, DMAC2L, DMXL2, DNAAF9, DNAH6, DNAJC10, DNASE1L3, DNMT1, DOCK10, DOCK3, DOCK4, DOCK7, DOK2, DORIP1, DPYS, DRAM2, DTHD1, DTX1, DTX2, DUSP2, DUSP22, DUSP4, DUSP6, DUT, DYNC1I1, DYNC2H1, DYNLT3, DYRK3, E2F1, E2F2, EAF2, EBF1, EBI3, EDDM3B, EEPD1, EGLN3, EHD3, ELK4, ELL3, ELMOD2, ELOA, ELOVL4, ELOVL5, EMB, EMILIN2, EMP3, ENG, ENTPD1, EOMES, EPAS1, EPB41L4A, EPHA4, EPHB6, EPS15L1, ERBB4, ERCC6, ERCC8, ERFE, ERP27, ESPN, ESR1, ESYT3, ETS1, ETV5, EVA1A, EVA1B, EVI2B, EVL, EXO1, F2R, F5, FA2H, FABP3, FADS1, FADS2, FADS3, FAM110B, FAM111A, FAM184A, FAM227A, FAM3C, FAM76B, FAM78A, FAM89A, FAM89B, FANCA, FANCB, FANCD2, FANCI, FASLG, FBXL3, FBXO5, FCAR, FCER1A, FCER1G, FCMR, FCRL1, FCRL3, FCRL6, FCRLA, FECH, FES, FFAR2, FGD2, FGD6, FGF14, FGL2, FGR, FHIT, FHOD3, FICD, FIRRM, FLI1, FLT1, FLT3, FLYWCH1, FNBP1, FOLR1, FOXP3, FPGS, FRMPD4, FRY, FSCN1, FSD1, FURIN, FXN, FYN, G0S2, GAB3, GABARAPL1, GADD45G, GAPT, GAREM1, GAS7, GATA2, GATA3, GCNT1, GCSAM, GEM, GEMIN7, GEN1, GFOD1, GIMAP2, GIMAP4, GIMAP8, GINS1, GINS2, GINS4, GLDC, GLP1R, GLT8D2, GMFG, GNAI1, GNB4, GNG10, GP2, GPCPD1, GPR137B, GPR15, GPR157, GPR171, GPR174, GPR18, GPR183, GPR34, GPR37, GPR39, GPR45, GPR55, GPR68, GPR82, GPSM3, GPX1, GRAMD1A, GRAMD1B, GRHL1, GRHPR, GRK3, GRN, GSAP, GSTA4, GTF2IRD1, GZMA, GZMH, GZMK, HACD1, HACD4, HAVCR2, HBEGF, HCFC2, HCK, HCLS1, HDAC7, HDAC9, HDGFL3, HDHD2, HDIP1, HEATR9, HECTD2, HELLS, HERPUD2, HEXB, HHEX, HIF1A, HINT3, HIP1R, HLA-DOB, HLA-DRA, HLF, HMGN2, HMMR, HPS3, HPSE, HRH2, HS3ST3B1, HTR7, HVCN1, HYLS1, ICAM1, ICOS, ID3, IFFO2, IFI30, IFIT1, IFNG, IFNGR2, IGF2BP3, IGSF6, IGSF9B, IKZF2, IKZF3, IL10, IL10RA, IL12RB1, IL12RB2, IL13RA1, IL18RAP, IL1A, IL1R1, IL21, IL21R, IL22, IL23R, IL26, IL2RA, IL33R, IL4I1, IL4R, IL6R, IL7R, INCENP, INPP4B, INPP5A, INSYN2B, IQCB1, IQSEC1, IRAG2, IRF4, IRF5, IRF8, IRS1, ISG20, ITGA1, ITGA4, ITGA9, ITGAE, ITGAL, ITGAM, ITGB2, ITGB3, ITGB7, ITK, ITM2A, ITPR1, ITPRIP, JAK3, JAKMIP1, JAML, JAZF1, JCHAIN, KBTBD8, KCNA3, KCNC3, KCNJ2, KCNK13, KCNQ5, KCNS3, KCTD12, KIAA0040, KIAA0930, KIF11, KIF14, KIF15, KIF18B, KIF20B, KIF22, KIF23, KIF24, KIF2C, KIF4A, KIFC1, KIT, KLF12, KLF2, KLF8, KLHL13, KLHL4, KLHL5, KLHL8, KLK7, KLRB1, KLRD1, KLRK1, KMO, KNTC1, KPNA5, LACTB, LAG3, LAPTM5, LAT2, LATS2, LAX1, LAYN, LCK, LCP1, LCP2, LDLRAD3, LDLRAD4, LEF1, LGALS1, LGMN, LIG1, LIMD2, LIPG, LITAF, LIX1L, LMNB1, LMO2, LNPEP, LONRF1, LONRF2, LONRF3, LOXHD1, LPAR3, LPCAT2, LPGAT1, LPXN, LRCH4, LRMDA, LRP12, LRP1B, LRP8, LRRC25, LRRC75A, LRRC8C, LRRK1, LRRK2, LSP1, LTA4H, LTB4R, LTBP1, LTBP3, LTC4S, LXN, LY75, LY86, LY9, LYAR, LYL1, LYN, LYSMD2, LYST, MACROD2, MAD2L1, MAF, MAN1C1, MAN2A2, MAP3K5, MAP3K8, MAP3K9, MAP4K4, MAPK10, MAPK4, MAPRE3, MARCHF1, MARCKS, MAST4, MBD4, MBNL3, MBOAT2, MBOAT7, MCAM, MCC, MCM10, MCM2, MCM3, MCM5, MCM6, MCM7, MCPH1, MCTP1, MCUB, MDFIC, ME1, MED25, MED7, MEF2B, MEF2C, MEF2D, MEIS2, MELK, MEX3C, MFAP5, MGAT4D, MGLL, MILR1, MKNK1, MLH1, MMD, MMP11, MND1, MNDA, MOB3A, MOB3C, MPDZ, MPPED2, MREG, MRPS28, MRPS30, MS4A2, MSC, MSH3, MSN, MTA2, MTARC2, MTBP, MTFR2, MTHFD1L, MTM1, MTMR14, MTO1, MTPN, MTUS2, MVB12B, MYB, MYBL1, MYBL2, MYD88, MYEF2, MYLK, MYO1F, MYO1G, MZB1, NAB2, NAPB, NAPSA, NAV1, NAV3, NCAPG2, NCAPH, NCF1, NCF2, NCF4, NDC1, NDC80, NDUFAF4, NDUFAF6, NEBL, NEIL1, NEIL3, NEK2, NEMP1, NETO2, NFAM1, NFATC1, NFILZ, NFKBIA, NFKBIE, NIBAN1, NID1, NIM1K, NIN, NIP7, NKD1, NKG7, NLRC3, NLRP3, NMUR1, NOC4L, NOPCHAP1, NOTCH2, NOX1, NPL, NPR3, NR4A2, NR4A3, NREP, NRP1, NRROS, NSUN5, NT5E, NUAK1, NUF2, NUGGC, NUP85, NUPR1, NYAP2, OBSCN, OGFRL1, OPRM1, OR51E1, ORC1, OSBPL10, OSGEP, OSR1, P2RY1, P2RY10, P2RY8, P3H2, PACC1, PACS1, PADI2, PALM2AKAP2, PALMD, PANK1, PAPPA, PAPPA2, PARD3B, PARD6G, PARM1, PARP1, PARPBP, PARVB, PAX5, PAX9, PBK, PCDH7, PCED1B, PCLAF, PCMTD2, PDCD1, PDCD1LG2, PDE1C, PDE3B, PDE4A, PDE4B, PDE7B, PDGFD, PDIA6, PDK1, PEA15, PECAM1, PGAM2, PGM2L1, PHACTR1, PHACTR2, PHF19, PHF21B, PHGDH, PHTF1, PIK3AP1, PIK3C2B, PIK3CA, PIK3CB, PIK3CD, PIK3IP1, PIM1, PIP4K2A, PKIB, PLAGL1, PLAU, PLAUR, PLCB2, PLCL1, PLD4, PLEK, PLEKHA2, PLEKHF1, PLEKHF2, PLEKHG1, PLEKHM1, PLEKHO1, PLIN5, PLK1, PLSCR3, PLVAP, PLXNA4, PLXNC1, PLXND1, POLD1, POLD2, POLM, POLQ, POLR1A, POLR1G, POP7, POU2AF1, POU2F2, POU2F3, PPCDC, PPFIBP2, PPIL1, PPOX, PPP1R14A, PPP1R16B, PPP1R18, PPP1R3B, PPP1R9B, PPP2R2B, PPT1, PRAM1, PRC1, PRDM4, PRELID3A, PREX1, PRF1, PRICKLE1, PRKAR2B, PRKCB, PRKCD, PRKCQ, PRKD3, PRLR, PROX1, PRR11, PRR29, PRR5L, PRR7, PRRT1B, PSAT1, PSTPIP1, PTGDR2, PTGER2, PTGS2, PTP4A3, PTPN13, PTPN22, PTPN6, PTPN7, PTPN9, PTPRC, PTPRCAP, PTPRE, PTPRO, PVRIG, PXK, PXYLP1, PYCARD, PYGO1, QKI, QSOX2, RAB19, RAB20, RAB30, RAB31, RAB32, RAB37, RAB3C, RAB7B, RABEP2, RACGAP1, RAD17, RAD51, RALB, RALGPS2, RAMP1, RAMP2, RANBP3L, RAP1GAP2, RAPGEF5, RASA3, RASAL1, RASAL3, RASGEF1A, RASGRP1, RASGRP2, RASGRP3, RASGRP4, RASL11A, RASSF2, RASSF3, RASSF5, RASSF8, RBBP7, RBM38, RBM46, RBMS1, RBPMS, RCAN2, RCSD1, RDX, RECQL5, RELT, RET, RETN, REV1, REXO5, RFC3, RFC4, RFTN1, RFX2, RFX5, RGCC, RGS1, RGS10, RGS13, RGS16, RGS18, RGS19, RGS9, RHBDF2, RHBDL2, RHEX, RHOBTB1, RHOH, RHOQ, RIMS2, RIN3, RIPOR1, RMI2, RNF121, RNF122, RNF125, RNF144A, RNF144B, RNF157, ROGDI, RORA, RORC, RP9, RPA2, RPIA, RPRD1B, RPS6KA2, RPS6KA5, RRAGB, RRM2B, RRP8, RUBCNL, RUNX1T1, RUNX2, RUNX3, RUSC2, S100A11, S100A4, S100G, S1PR2, SAAL1, SAMD3, SAMHD1, SASH3, SASS6, SAXO6, SCARB1, SCG5, SCGB1A1, SCIMP, SCIN, SCML4, SCN8A, SCPEP1, SEC14L1, SELL, SEMA4A, SEMA4F, SEMA7A, SEPHS1, SEPTIN1, SEPTIN3, SEPTIN6, SERPINB1, SERPINB6, SERPINB9, SERPINE1, SERPINE2, SERPINF1, SERPING1, SETBP1, SFMBT2, SGCD, SGK1, SGO1, SGO2, SGPL1, SH2B3, SH2D1A, SH3BP5, SH3GL1, SH3KBP1, SH3RF1, SHCBP1, SHCBP1L, SIAH1, SIPA1, SIT1, SKA1, SKAP1, SLAIN1, SLAMF1, SLAMF6, SLAMF7, SLAMF8, SLC11A2, SLC15A2, SLC15A3, SLC15A4, SLC16A3, SLC17A7, SLC1A4, SLC22A15, SLC22A17, SLC24A3, SLC25A19, SLC25A53, SLC37A2, SLC38A12, SLC38A6, SLC41A2, SLC44A1, SLC44A2, SLC4A11, SLC4A4, SLC4A8, SLC6A9, SLC7A8, SLC8A1, SLC9A5, SLC9A7, SLC9A9, SLC9B2, SLCO2B1, SLCO5A1, SLX4, SMAP2, SMARCAD1, SMC1B, SMC2, SMC6, SMIM14, SMIM35, SMKR1, SMPD1, SMPDL3A, SNAP23, SNRPN, SNTB1, SNX10, SNX18, SNX22, SNX29, SNX3, SNX30, SNX8, SOAT1, SORL1, SOX13, SOX5, SPAG16, SPATA6, SPATS2, SPC24, SPC25, SPDL1, SPEF2, SPI1, SPNS1, SPNS3, SPOCK2, SPRY1, SPSB1, SRC, SRGAP3, SRGN, SSBP2, SSBP4, SSC4D, SSX2IP, ST3GAL3, ST3GAL4, ST3GAL5, ST3GAL6, ST6GALNAC3, ST6GALNAC4, ST8SIA1, ST8SIA4, STAG3, STAMBPL1, STAP1, STAT4, STING1, STK26, STMN1, STMND1, STN1, STOM, STRIP2, STX1B, STX7, SUCNR1, SUGP2, SUV39H1, SV2C, SWAP70, SYK, SYN1, SYNGAP1, SYNGR2, SYPL1, SYTL3, SYVN1, TAF6L, TAF9, TAGAP, TAMALIN, TASL, TBC1D10C, TBPL2, TBX21, TBXA2R, TBXAS1, TCEA1, TCEANC, TCEANC2, TCF19, TCF3, TCF4, TCTN1, TCTN3, TDRP, TEK, TET1, TEX30, TEX9, TFEB, TG, TGFB1, TGFB3, TGFBI, TGFBR1, TGFBR2, TGFBR3, THEMIS, THEMIS2, THSD7B, TIAM1, TICRR, TIE1, TIFAB, TIGIT, TIMP1, TK1, TLCD4, TLE1, TLR10, TLR8, TLX3, TMCC1, TMEM123, TMEM154, TMEM156, TMEM163, TMEM204, TMEM47, TMEM71, TMEM74, TMEM9, TMPO, TMX4, TNF, TNFRSF11A, TNFRSF13B, TNFRSF13C, TNFRSF17, TNFRSF4, TNFSF12, TNFSF13B, TNFSF14, TNFSF8, TNFSF9, TNIP3, TOMM34, TOP2A, TOPBP1, TOX2, TP53I11, TP73, TPD52, TPD52L1, TPM4, TPMT, TPST1, TPX2, TRAF3IP2, TRAF3IP3, TRAIP, TRAT1, TREM1, TRERF1, TRIB1, TRIB2, TRIM38, TRPC3, TRPS1, TRPV2, TSC1, TSC22D3, TSPAN10, TSPAN3, TSPAN33, TSPAN5, TSPO, TSPOAP1, TSR1, TTC28, TTC7B, TTK, TVP23A, TXK, TXNIP, TYMS, TYROBP, U2AF1L4, UBASH3A, UBD, UBE2C, UBE2E2, UBE2T, UBE4A, UBXN11, UCHL1, UCP2, UHRF1, UNC119, UNC5C, UNC93B1, UNG, USF1, USP1, USP20, USP44, USP6NL, UST, VAC14, VASH1, VAV2, VAV3, VIM, VOPP1, VSIR, VSTM1, VWA3B, VWA5A, WAS, WASF3, WDFY2, WDFY4, WDR3, WDR59, WDR76, WDR77, WEE1, WHRN, XCL1, XCR1, XIRP2, XKRX, XYLT1, YIPF5, ZAP70, ZBED2, ZBTB10, ZBTB16, ZBTB18, ZBTB32, ZBTB46, ZC2HC1A, ZC3H12D, ZCCHC24, ZDBF2, ZDHHC14, ZEB1, ZEB2, ZFPM2, ZGRF1, ZNF205, ZNF22, ZNF318, ZNF366, ZNF367, ZNF385B, ZNF451, ZNF483, ZNF70, ZNF804A, ZNF831, ZP3, ZWINT
Column: Table1.xlsx-Table_6-Table_6_Highly_Expressed_Genes_in_Each_Cell_Type

Paper: PMC11947726
